Paper: PMC12232523
Gene lists read by software from the paper's tables and supplementary files (Rummagene). Names were converted to human gene symbols, whatever the organism studied; row order is not kept.

Column: YEA-42-142-s001.xlsx-Experiment_2-Gene_name
Genes (25): CAP1, EXOC8, MAPK8IP3, MRPL42, MRPL49, MSL1, MT-CO2, MTNAP1, MTO1, MUS81, NPR3, POLR3K, PRELID3B, PRPF31, PYCARD, REV1, SEM1, TIMM17A, TMA16, TOMM7, UBE2N, VAC14, VPS16, VPS18, VPS52
